Paper: PMC10827672
Source: Rummagene, which extracts columns of genes from supplementary tables. Genes are given as human symbols even where the study used another organism, and not in the table's order.

Column: 41380_2023_Article_2096.nxml-Table_1-Gene
Genes (15): AGO2, ARHGAP32, ARID2, BCL11B, CACNB1, CHAMP1, GNAS, HIVEP2, KMT2C, MED13, NACC1, PLXNB1, SLC35A2, SRCAP, UNC13A

Column: 41380_2023_2096_MOESM2_ESM.xlsx-TableS4-Unnamed_13
Genes (168): ABCA12, ABCB11, ACRBP, ADAMTS5, AGO2, AGPAT1, AHNAK2, ALPL, ANKLE2, AP2A2, APEX1, ARC, ARHGAP32, ARHGAP35, ARHGEF19, ARID2, ASTN1, ATG4B, ATP4A, ATP8A1, BCAP31, BCL11B, BLTP1, BLTP2, BRME1, BSND, CACNA1H, CACNB1, CANX, CCDC183, CCR7, CFAP74, CHAMP1, CHIA, CLASP1, COL6A2, CSMD1, CUL7, CXCR4, CYP2W1, DAPK1, DCAF12L2, DEF6, DGAT2, DNER, EGFL8, EPHB3, EXOSC7, FCGR2C, FLG, FLYWCH1, GNAS, GNB1L, GPSM2, H2AC21, H3C6, HECTD3, HIVEP2, HPS6, HS3ST2, HS3ST5, HS6ST1, IFNA21, IRF2BPL, KCNJ3, KIF2A, KMT2C, LAMC3, LMO7, LRP1, LTBP4, MAP3K9, MDC1, MDM4, ME1, MED13, MKI67, MKNK2, MMP17, MUC5AC, MYB, NACC1, NBEAL2, NCOR2, NDRG4, NELFCD, NIBAN2, NLRP1, NLRP14, NME9, NOD2, NXPH4, ODF1, OOSP2, PCLO, PCNT, PCSK5, PIK3R5, PKD2, PLEKHG1, PLEKHH1, PLXNB1, PLXNB3, PPFIBP2, PPIF, PPM1N, PRLR, PRMT7, PSPN, PXMP4, RAC3, RAD51D, RASGRP4, RNF112, RNF157, RNF214, ROR2, RP1L1, RTF1, RTL9, RYR2, SCNN1G, SEPTIN12, SETX, SLC35A2, SLC36A1, SLC52A1, SLFN13, SLX4, SMARCD2, SPMAP2L, SPTBN4, SRCAP, STAB1, STON2, STOX2, SUSD5, SYDE2, TAF1C, TAF1L, TCF3, TGS1, TMCC2, TNRC18, TNRC6B, TRIM71, TSHZ1, UHRF1, ULBP2, UNC13A, USP24, VPS11, VPS13D, VWA8, XKR5, XPC, YTHDC2, ZBTB17, ZBTB44, ZC3HAV1, ZFP64, ZNF175, ZNF268, ZNF337, ZNF385B, ZNF423, ZNFX1, ZUP1

Column: 41380_2023_2096_MOESM2_ESM.xlsx-TableS4-Unnamed_14
Genes (167): ABCA12, ABCB11, ACRBP, ADAMTS5, AGO2, AGPAT1, AHNAK2, ALPL, ANKLE2, AP2A2, APEX1, ARC, ARHGAP32, ARHGAP35, ARHGEF19, ARID2, ASTN1, ATG4B, ATP4A, ATP8A1, BCAP31, BCL11B, BLTP1, BLTP2, BRME1, BSND, CACNA1H, CACNB1, CANX, CCDC183, CCR7, CFAP74, CHAMP1, CHIA, CLASP1, COL6A2, CSMD1, CUL7, CXCR4, CYP2W1, DAPK1, DCAF12L2, DEF6, DGAT2, DNER, EGFL8, EPHB3, EXOSC7, FLG, FLYWCH1, GNAS, GNB1L, GPSM2, H2AC21, H3C6, HECTD3, HIVEP2, HPS6, HS3ST2, HS3ST5, HS6ST1, IFNA21, IRF2BPL, KCNJ3, KIF2A, KMT2C, LAMC3, LMO7, LRP1, LTBP4, MAP3K9, MDC1, MDM4, ME1, MED13, MKI67, MKNK2, MMP17, MUC5AC, MYB, NACC1, NBEAL2, NCOR2, NDRG4, NELFCD, NIBAN2, NLRP1, NLRP14, NME9, NOD2, NXPH4, ODF1, OOSP2, PCLO, PCNT, PCSK5, PIK3R5, PKD2, PLEKHG1, PLEKHH1, PLXNB1, PLXNB3, PPFIBP2, PPIF, PPM1N, PRLR, PRMT7, PSPN, PXMP4, RAC3, RAD51D, RASGRP4, RNF112, RNF157, RNF214, ROR2, RP1L1, RTF1, RTL9, RYR2, SCNN1G, SEPTIN12, SETX, SLC35A2, SLC36A1, SLC52A1, SLFN13, SLX4, SMARCD2, SPMAP2L, SPTBN4, SRCAP, STAB1, STON2, STOX2, SUSD5, SYDE2, TAF1C, TAF1L, TCF3, TGS1, TMCC2, TNRC18, TNRC6B, TRIM71, TSHZ1, UHRF1, ULBP2, UNC13A, USP24, VPS11, VPS13D, VWA8, XKR5, XPC, YTHDC2, ZBTB17, ZBTB44, ZC3HAV1, ZFP64, ZNF175, ZNF268, ZNF337, ZNF385B, ZNF423, ZNFX1, ZUP1

Column: 41380_2023_2096_MOESM2_ESM.xlsx-TableS5-Unnamed_6
Genes (176): AAGAB, ABCA7, ABCC4, ABTB2, AK9, AKAP12, ALDH3B2, ALKBH8, ALMS1, ANKRD16, APOBEC3C, ARHGAP23, ARHGAP4, ASXL2, ATG4C, ATP1A3, AZIN2, B4GALT2, BAIAP3, BICC1, BLNK, BRCA2, C19orf44, CAMKK2, CARD9, CCDC116, CCDC154, CCDC88A, CCKBR, CDH2, CDH22, CDH23, CDK12, CEP290, CHPF2, CLCN6, CLSPN, CNTNAP1, COL12A1, CSAD, CYP4F11, DACT1, DARS2, DCHS1, DDX42, DDX46, DDX5, DECR1, DMXL2, DNAH9, DOCK10, DOCK9, DOP1B, DPYSL4, DSEL, DUOX1, EIF5B, ELF1, EXOC1, FAM135B, FAM149B1, FBN2, FOXP4, FYTTD1, GALNTL6, GALT, GLI3, GPR155, GRIN3A, GSTM3, HEPACAM, HERC4, HFM1, HYPK, ICAM3, ID4, ITGA5, KIAA0586, KIAA1614, KLF12, KLKB1, KMT2B, KRT80, LAMA5, LAMB3, LAMC1, LCT, LENG8, LGR5, LIN52, LMX1A, LPCAT2, LTK, LZTR1, MAP4K3, MARVELD3, MASTL, MC4R, MDN1, MED17, MMP15, MON2, MSH6, MUC12, MYH6, MYO10, MYO7B, NCBP2, NCKAP5, NCOA7, NEBL, NLRP6, NPTXR, NUDT19, NUMB, OPA1, OR1S2, PCDHB13, PCDHB7, PDCD1, PDGFB, PLEC, PLEKHH1, PLXDC1, PLXNC1, PNPLA7, PPP1R12C, PRDM1, PSMA4, PSMB11, PTPRU, QRFPR, RAB4A, RALGAPA1, RALYL, RAPGEF5, RECQL, REG3G, RLIM, RREB1, RSAD2, SACK1E, SEL1L2, SI, SLC38A10, SLC6A17, SLFN14, SMG1, STAMBP, SULF2, SUSD5, TBXA2R, TBXAS1, TECTB, TEDC1, TEP1, TGM2, TMCO5A, TMPRSS11D, TRAF7, TTC8, UBIAD1, UNC13B, USH2A, VPS13C, VWA8, WDR81, XPO4, ZC3H4, ZFYVE27, ZNF366, ZNF679, ZNF710, ZNF787, ZNF844, ZNF92

Column: 41380_2023_2096_MOESM2_ESM.xlsx-TableS5-Unnamed_7
Genes (176): AAGAB, ABCA7, ABCC4, ABTB2, AK9, AKAP12, ALDH3B2, ALKBH8, ALMS1, ANKRD16, APOBEC3C, ARHGAP23, ARHGAP4, ASXL2, ATG4C, ATP1A3, AZIN2, B4GALT2, BAIAP3, BICC1, BLNK, BRCA2, C19orf44, CAMKK2, CARD9, CCDC116, CCDC154, CCDC88A, CCKBR, CDH2, CDH22, CDH23, CDK12, CEP290, CHPF2, CLCN6, CLSPN, CNTNAP1, COL12A1, CSAD, CYP4F11, DACT1, DARS2, DCHS1, DDX42, DDX46, DDX5, DECR1, DMXL2, DNAH9, DOCK10, DOCK9, DOP1B, DPYSL4, DSEL, DUOX1, EIF5B, ELF1, EXOC1, FAM135B, FAM149B1, FBN2, FOXP4, FYTTD1, GALNTL6, GALT, GARS1, GLI3, GPR155, GRIN3A, GSTM3, HEPACAM, HERC4, HFM1, HYPK, ICAM3, ID4, ITGA5, KIAA0586, KIAA1614, KLF12, KLKB1, KMT2B, KRT80, LAMA5, LAMB3, LAMC1, LCT, LENG8, LGR5, LIN52, LMX1A, LPCAT2, LTK, LZTR1, MAP4K3, MARVELD3, MASTL, MC4R, MDN1, MED17, MMP15, MON2, MSH6, MUC12, MYH6, MYO10, MYO7B, NCBP2, NCKAP5, NCOA7, NLRP6, NPTXR, NUDT19, NUMB, OPA1, OR1S2, PCDHB13, PCDHB7, PDCD1, PDGFB, PLEC, PLEKHH1, PLXDC1, PLXNC1, PNPLA7, PPP1R12C, PRDM1, PSMA4, PSMB11, PTPRU, QRFPR, RAB4A, RALGAPA1, RALYL, RAPGEF5, RECQL, REG3G, RLIM, RREB1, RSAD2, SACK1E, SEL1L2, SI, SLC38A10, SLC6A17, SLFN14, SMG1, STAMBP, SULF2, SUSD5, TBXA2R, TBXAS1, TECTB, TEDC1, TEP1, TGM2, TMCO5A, TMPRSS11D, TRAF7, TTC8, UBIAD1, UNC13B, USH2A, VPS13C, VWA8, WDR81, XPO4, ZC3H4, ZFYVE27, ZNF366, ZNF679, ZNF710, ZNF787, ZNF844, ZNF92
